Source: Rummagene, which extracts columns of genes from supplementary tables. Genes are given as human symbols even where the study used another organism, and not in the table's order.

Genes (11): KRT1, KRT10, KRT14, KRT15, KRT16, KRT17, KRT3, KRT4, KRT5, KRT7, KRT9
Column: 41598_2024_62621_MOESM3_ESM.xlsx-Dendritic_analysis_control-Unnamed_0

Paper: PMC11111781
